Source: Rummagene, which extracts columns of genes from supplementary tables. Genes are given as human symbols even where the study used another organism, and not in the table's order.

Genes (23): WTAP, METTL14, RBM15, ALKBH5, HNRNPA2B1, METTL3, YTHDF1, METTL16, YTHDF3, YTHDF2, FMR1, IGF2BP2, YTHDC1, RBM15B, LRPPRC, ZC3H13, FTO, HNRNPC, VIRMA, IGF2BP1, YTHDC2, IGF2BP3, RBMX
Column: 12885_2022_9801_MOESM2_ESM.xlsx-m6aGeneExp-ID; 12885_2022_9801_MOESM2_ESM.xlsx-m6aLncRNA_network-m6A
Caption: m6A-related genes were extracted from the TCGA database, including expression data on writers (METTL3, METTL**1**)  Additional file 2: Supplementary Table S1

Paper: PMC9248105
